Paper: PMC5823904
Gene lists read by software from the paper's tables and supplementary files (Rummagene). Names were converted to human gene symbols, whatever the organism studied; row order is not kept.

Column: 41598_2018_Article_21799.nxml--Antibody
Caption: Mouse anti-neuron-specific nuclear protein (NeuN) was used for labelling neuronal somata5**2**  Specifications of primary antibodies used for immunohistochemistryCGRPDPP4GFAPIBA1MAP2NeuNVGATVGLUT2Synaptophysin
Genes (6): AIF1, DPP4, GFAP, MAP2, SLC17A6, SLC32A1
